Paper: PMC7780048
Source: Rummagene, which extracts columns of genes from supplementary tables. Genes are given as human symbols even where the study used another organism, and not in the table's order.

Column: CAS-112-265.nxml--Gene_symbol
Caption: their chromosome positions using the circus plot are represented in Figure 2A and Table **1**  Top 20 differentially expressed genes in McA‐RH7777 cells receiving sublethal irradiationUpregulatedABCG5WDR11LOC498084DHX32LAMTOR5PRP2L1SNRPCKCNJ16OPRM1OLR672DownregulatedOLR729TELO2GABRELOC688649AKR1B10KCNIP3KLHL24OLR1492PVRZC3H12C
Genes (14): ABCG5, AKR1B10, DHX32, GABRE, KCNIP3, KCNJ16, KLHL24, LAMTOR5, OPRM1, PVR, SNRPC, TELO2, WDR11, ZC3H12C
